Paper: PMC8728617
Source: Rummagene, which extracts columns of genes from supplementary tables. Genes are given as human symbols even where the study used another organism, and not in the table's order.

Column: EMBR-23-e52234-s001.xlsx-Predicted_TargetsxGSEO_Analysis-Unnamed_2
Caption: candidates based on the miR‐181a‐5 and ‐2‐3p mature sequences, common to both strands (Dataset **EV1**)  Dataset EV1  Click here for additional data file
Genes (1892): AADACL3, AAK1, ABCA3, ABCA5, ABCB8, ABCC5, ABCC6, ABCC9, ABCG2, ABHD2, ABI2, ABL2, ABLIM1, ABT1, ABTB1, ACAD11, ACADSB, ACO2, ACOT11, ACP3, ACSL3, ACSL6, ACTL6A, ACTR2, ACVR1, ACVR2B, ACVRL1, ACYP1, ADAM10, ADAMTS18, ADAMTS4, ADAMTS5, ADAMTS6, ADAMTSL1, ADAMTSL3, ADCY1, ADCY5, ADCY7, ADCYAP1R1, ADD3, ADGRB3, ADGRF1, ADGRL4, ADIPOQ, ADIPOR2, ADNP2, ADRA1D, ADRA2B, ADRB3, AFF1, AGAP2, AGBL5, AGFG2, AGL, AGO1, AGO4, AGPAT1, AGPAT5, AHCY, AHR, AHRR, AIRE, AKAP1, AKAP19, AKIRIN1, AKIRIN2, AKNA, AKTIP, ALDH5A1, ALG13, AMBRA1, AMMECR1L, AMOT, AMOTL1, ANGEL1, ANKDD1A, ANKH, ANKRD1, ANKRD13C, ANKRD17, ANKRD44, ANKRD50, ANKS1A, ANKS1B, ANTXR2, ANXA6, AP1B1, AP2A2, AP2B1, AP3S2, APBB2, APLNR, APOC2, APOLD1, ARAP3, ARFGEF2, ARHGAP12, ARHGAP17, ARHGAP19, ARHGAP26, ARHGAP29, ARHGAP32, ARHGAP35, ARHGAP4, ARHGEF15, ARHGEF2, ARHGEF39, ARHGEF7, ARID1B, ARID2, ARID4A, ARIH1, ARIH2, ARK2C, ARK2N, ARL10, ARL2BP, ARL4A, ARL5A, ARMC5, ARMH3, ARNT2, ARPC4, ARPP19, ARPP21, ARSB, ASAP1, ASIC1, ASTN1, ASXL3, ATAD2B, ATF3, ATF6, ATG13, ATG14, ATG4B, ATOH8, ATP11B, ATP1A3, ATP2A2, ATP2B1, ATP5PB, ATP6V0A1, ATP6V0D2, ATP7B, ATP8A1, ATP8B2, ATXN10, ATXN2, ATXN7L3, ATXN7L3B, AXDND1, AZI2, B3GALNT2, B3GALT6, B3GNT6, B4GALT1, BACE1, BACH1, BACH2, BAG5, BAIAP2, BAIAP2L1, BANF1, BAP1, BASP1, BBX, BCAT1, BCCIP, BCKDHB, BCL2L11, BCL2L15, BCR, BDKRB2, BDNF, BDP1, BICRAL, BIN3, BLOC1S5, BLTP3A, BMAL2, BMI1, BMP7, BMPR1B, BMPR2, BMS1, BNC2, BNIP3L, BNIPL, BOK, BPIFC, BRWD1, BTF3L4, BTN2A1, BTN2A2, BTN3A2, BTRC, C11orf21, C11orf58, C11orf87, C11orf98, C12orf76, C14orf39, C15orf61, C15orf62, C16orf82, C17orf75, C19orf53, C2CD2, C2orf69, C2orf72, C3orf70, C4orf33, C4orf36, C5orf63, C6orf89, C8orf33, C8orf34, C9orf72, CA10, CA12, CA5B, CAB39L, CABP4, CACNA1E, CACNA1G, CACNB1, CACNG8, CACUL1, CALB2, CALD1, CALML4, CAMKK1, CAMKK2, CAMKV, CAMSAP1, CAMTA1, CAPN14, CAPN3, CAPN5, CAPN6, CARD14, CARD8, CARNMT1, CASK, CASP10, CATSPERT, CAV1, CBL, CBLN1, CBR4, CBX5, CBX7, CCDC40, CCDC50, CCL3L1, CCL3L3, CCNC, CCND2, CCNF, CCNT2, CD1C, CD207, CD209, CD28, CD300LG, CD302, CD44, CD69, CD7, CD84, CDC14B, CDC42BPA, CDC42SE2, CDCA8, CDCP1, CDH8, CDIP1, CDK10, CDK14, CDK15, CDK17, CDK5RAP1, CEBPG, CEBPZ, CELF1, CEMIP, CENPB, CEP112, CEP126, CEP350, CEP85L, CEPT1, CFAP210, CFAP418, CGNL1, CHAMP1, CHD2, CHDH, CHRNA10, CHRNA4, CHST11, CHST4, CHST6, CHTOP, CIITA, CIPC, CISD2, CITED2, CLASP2, CLDN14, CLEC4F, CLIP2, CLOCK, CLTC, CMBL, CMPK2, CNGB1, CNNM1, CNNM2, CNOT6, CNR1, CNRIP1, CNTN2, CNTNAP2, CNTNAP4, COG5, COL14A1, COL19A1, COL26A1, COL4A4, COL5A2, COL6A2, COL9A2, COPG2, COPS2, COQ7, CORO2A, COX19, CPD, CPEB4, CPLX2, CPSF7, CPT1A, CREB3L2, CRHR2, CRIM1, CRISPLD1, CRK, CRKL, CRTAM, CRTAP, CRY1, CSNK1G1, CSNK1G3, CSNK2A1, CSPG4, CST9, CST9L, CTDSP2, CTIF, CTNNBIP1, CTSC, CTSO, CUL4B, CUTC, CXCL10, CXCL12, CYB561D1, CYB5D1, CYBB, CYP11A1, CYP19A1, CYP26B1, CYP2B6, CYP2U1, DACT2, DAG1, DAGLA, DAZ1, DAZ2, DAZ3, DAZ4, DAZL, DBF4B, DCAF1, DCAF7, DCAKD, DCLK1, DCP1A, DCUN1D4, DCX, DDB2, DDHD2, DDI1, DDI2, DDX21, DDX25, DDX28, DDX31, DDX46, DDX51, DEDD2, DENND2B, DERL3, DET1, DGKG, DGKH, DIO2, DIP2A, DISC1, DLEU7, DLG1, DLX2, DMAC1, DMD, DMKN, DMRTA2, DMRTC1, DMRTC1B, DNAAF19, DNAI4, DNAJA2, DNAJA4, DNAJB1, DNAJB12, DNAJB4, DNAJB6, DNAJC16, DNAJC21, DNAJC24, DNAJC3, DNAJC5, DNM2, DNMT3B, DOCK9, DOK6, DOT1L, DPP9, DPY19L4, DRAM1, DRG2, DRP2, DTL, DUS4L, DUSP16, DUSP19, DUSP22, DUSP5, DUSP7, DUT, DYNC1LI2, DYNLL2, DYNLRB1, DYRK2, EAF1, EDA, EDA2R, EDEM3, EDN1, EDNRB, EDRF1, EEF1A1, EEF2K, EEPD1, EFNB3, EGFL7, EGFLAM, EIF4G1, EIF4G3, EIF5A2, ELAC2, ELAPOR2, ELAVL2, ELF2, ELF4, ELMOD1, ELMOD3, ELOC, ELOVL4, ELOVL7, EMC4, EMP1, EMX2, ENAH, ENGASE, ENHO, ENPP1, ENPP5, ENTPD1, ENTPD4, ENTREP2, EPB41L1, EPB41L4B, EPB41L5, EPHA10, EPHA5, EPHB1, ERAP1, ERBB4, ERCC1, ERCC6L2, ERCC8, ERGIC1, ERMAP, ESR1, ETS1, ETV1, EVI5, EXOC3L4, EXOSC1, EXTL3, F13A1, FADS1, FAF2, FAHD1, FAM117B, FAM120C, FAM135B, FAM13A, FAM13B, FAM149A, FAM167A, FAM168B, FAM177A1, FAM221B, FAM227B, FAM76A, FBN1, FBXL20, FBXL3, FBXO16, FBXO21, FBXO22, FBXO3, FBXO30, FBXO42, FBXO44, FBXO48, FBXW11, FBXW7, FBXW8, FCGR1A, FCGR3A, FCGR3B, FCHO2, FCRL1, FCRL5, FEM1C, FEZ1, FGD6, FGF1, FLI1, FLRT2, FLT1, FLVCR2, FMN2, FMNL3, FNBP1, FNBP1L, FNDC5, FNTA, FNTB, FOXA3, FOXF1, FOXJ3, FOXK1, FOXP2, FOXP4, FOXR2, FRAS1, FREM2, FRMD3, FRMD5, FSCN1, FSIP1, FTO, FXN, FZD5, FZR1, G3BP1, GABRA4, GABRA5, GABRA6, GALC, GALNT1, GANC, GAPVD1, GAS7, GATAD2B, GBP6, GDAP1, GDAP2, GDI2, GDNF, GDPD5, GFRA1, GGACT, GID4, GJB3, GJB7, GK5, GKAP1, GLO1, GLRX, GLS2, GLYAT, GNA13, GNAQ, GNG12, GNG4, GNL3L, GOLGA3, GOLGA4, GOLGA7B, GOLM2, GORASP1, GPATCH2L, GPD1L, GPHRA, GPHRB, GPM6A, GPM6B, GPN2, GPR107, GPR12, GPR132, GPR137B, GPR158, GPR161, GPR75, GPR83, GPSM1, GRAP, GREM2, GRIA1, GRIN2B, GRK3, GRM5, GRM6, GRN, GSE1, GSK3B, GSTCD, GTF2A1, GTF2A2, GTF2I, GTPBP3, H2AJ, HABP2, HACE1, HAP1, HAS3, HAUS3, HAUS6, HBS1L, HDAC2, HDAC4, HDAC6, HDLBP, HECTD2, HEG1, HEMK1, HEPACAM2, HEPHL1, HERC3, HES2, HESX1, HEY1, HFM1, HHAT, HIF1AN, HIPK2, HLF, HMG20A, HMGB3, HMGN1, HMGN3, HMGXB4, HNRNPA2B1, HNRNPDL, HNRNPUL1, HNRNPUL2, HOMER2, HOOK3, HOXA11, HPS4, HPSE2, HRH1, HRH4, HS1BP3, HS2ST1, HSD3B2, HSDL1, HSH2D, HSPA12A, HSPA14, HTATIP2, HTR2C, HTR3C, HTR4, HTR5A, HTRA1, IAPP, IBTK, ICA1L, IDE, IDH3A, IDNK, IDS, IER2, IFFO2, IFI44L, IGF1R, IGF2, IGF2BP1, IGLON5, IGSF3, IKZF3, IKZF4, IL13RA1, IL16, IL17RA, IL17RD, IL6R, IL7R, ILF3, ILRUN, IMP3, INA, INAVA, ING3, INO80D, INPP5K, IPO5, IQCE, IQSEC1, IRF4, IRF6, ISLR, ISOC2, ITCH, ITGA6, ITGB1BP1, ITIH5, ITPKB, ITPRID1, ITPRIPL2, IVNS1ABP, IYD, JADE1, JAG2, JAK1, JAK3, JMY, JPH3, KALRN, KAT7, KATNAL1, KBTBD11, KBTBD3, KCNC2, KCNC4, KCNE1, KCNE3, KCNIP3, KCNJ15, KCNK10, KCNK2, KCNMB4, KCNQ3, KCNS3, KCTD16, KCTD8, KDELR2, KDM4C, KDM5A, KDM5B, KDM5C, KDM7A, KHDC4, KIAA0040, KIAA0319, KIAA0513, KIAA0930, KIAA1328, KIAA1549, KIAA1671, KIAA1958, KIDINS220, KIF1B, KIF21B, KIF24, KIF2A, KIN, KIRREL1, KLF1, KLF12, KLF16, KLHDC3, KLHL12, KLHL15, KLHL18, KLHL23, KLHL24, KLHL3, KMO, KMT5A, KMT5B, KPNA6, KRAS, KRT1, KRT32, KRT38, KRT72, KRT80, KRTAP10-7, KRTAP3-3, KSR2, KYNU, LAMTOR3, LANCL3, LARP1, LARP4, LATS1, LAX1, LBH, LBHD1, LCLAT1, LCOR, LDLRAD3, LEPR, LEPROT, LETM1, LGI3, LHX6, LIMD1, LIMS2, LINGO1, LITAF, LMNB2, LMOD2, LMOD3, LMTK2, LNPK, LONRF2, LPGAT1, LPIN2, LPP, LRIT3, LRP12, LRRC1, LRRC2, LRRC27, LRRC32, LRRC59, LRRC75B, LRRC8C, LRRFIP1, LSM14A, LSM5, LTBP1, LTN1, LUZP1, LY75, LYPD6, LZTR1, MAB21L3, MACC1, MACF1, MACROD2, MAF, MAGEA1, MAGEA2, MAGEA2B, MAGEA6, MAGEA9, MAGEA9B, MAGED2, MAGI2, MAGIX, MAK16, MAML2, MAN1B1, MANBA, MAP3K2, MAP6, MAPK11, MAPK12, MAPK8, MAPRE1, MAPRE2, MAPT, MARCHF6, MAU2, MBD2, MBNL1, MBNL3, MBOAT2, MBP, MBTPS1, MCC, MCCC2, MCMBP, MCTP2, MDGA1, MDGA2, MDH2, MDM2, MDM4, MEAK7, MECP2, MED13, MED14, MED19, MED22, MED29, MED31, MED9, MEF2D, MEGF10, MEGF8, MEPCE, MEST, METAP2, METTL13, METTL21A, METTL8, MEX3C, MFAP3L, MGA, MGAT4A, MGRN1, MIB1, MICAL3, MICU1, MIDEAS, MIER1, MIER3, MIS12, MLLT11, MLLT3, MLXIP, MMD, MMD2, MME, MMGT1, MMP19, MNS1, MOB3A, MOB3B, MOCS1, MON2, MORN1, MORN5, MPDZ, MPRIP, MRAP2, MRE11, MRGPRX3, MRO, MRPL1, MRPL22, MRPL43, MRPL49, MRPS2, MRTFB, MSL2, MTCL1, MTCL3, MTFR1, MTMR12, MTOR, MTPAP, MTR, MTURN, MTUS1, MUC20, MUS81, MVD, MXI1, MYLK, MYLK3, MYO19, MYO3B, MYO5B, MYO5C, MYO6, MYT1, MZT1, N4BP3, NAA25, NAA40, NAA60, NABP2, NADK, NAGK, NALF1, NAMPT, NAP1L4, NASP, NAV2, NBN, NBPF11, NBPF12, NBPF14, NBPF20, NBPF9, NCAM1, NCBP1, NCOR1, NDUFA6, NECAB1, NECAP1, NECTIN3, NEDD4L, NEDD9, NEK1, NETO2, NEURL1B, NFAM1, NFAT5, NFATC3, NFATC4, NFIA, NFS1, NGFR, NHERF1, NHERF2, NHLRC2, NIF3L1, NIPA1, NIPAL3, NIPBL, NKAIN2, NKD1, NKIRAS2, NLGN1, NME9, NMT2, NNMT, NOAZFP, NOD2, NODAL, NOL4L, NOL9, NOS1, NOS1AP, NOTCH2, NOVA1, NPC2, NPEPPS, NPNT, NPR3, NPSR1, NPY2R, NR1D2, NR2C2, NR3C1, NRAS, NRBP2, NRG4, NRIP2, NRP1, NRP2, NSD2, NSL1, NSUN2, NT5C2, NTM, NUAK1, NUDCD1, NUDT11, NUFIP2, NUP43, NUSAP1, NXPE3, NXT2, OAS3, OAT, ODAPH, ODR4, OGFOD1, OGN, OIT3, ONECUT2, OPRK1, OPRL1, ORAI2, OSBPL11, OSBPL9, OSGIN2, OSTC, OTOF, OTUD3, OTULIN, P4HA3, PA2G4, PABIR1, PABIR3, PABPC1L2B, PACS2, PADI1, PAFAH2, PAG1, PAIP2B, PALM2AKAP2, PALMD, PAPOLA, PAPOLG, PAPPA, PARD3B, PARD6B, PARD6G, PARP16, PARP9, PARPBP, PARVA, PAX1, PBDC1, PCDH19, PCDH7, PCDH9, PCDHB11, PCGF3, PCLO, PCMT1, PCNX1, PCSK6, PCYOX1, PDCD10, PDCL, PDE4D, PDE4DIP, PDE5A, PDGFRA, PDP1, PDRG1, PEAK1, PELI2, PEX14, PFKFB2, PGAP2, PGGT1B, PGR, PGS1, PHACTR2, PHACTR4, PHAF1, PHC1, PHC3, PHF12, PHF21A, PHF7, PHIP, PIANP, PIK3C2A, PIK3C2G, PINK1, PKDREJ, PKIA, PKNOX1, PKNOX2, PLA2G4E, PLAC8L1, PLAG1, PLCH2, PLD5, PLEKHA2, PLEKHA5, PLEKHA6, PLEKHA8, PLEKHG4B, PLLP, PLPP1, PLXNA1, PLXNA2, PLXNC1, PMPCA, PNMA3, PNMA5, POC1A, PODXL, POFUT1, POFUT4, POGLUT3, POGZ, POLD3, POLDIP3, POLG, POLR3F, POLR3H, POMP, POMT1, POMZP3, PPARA, PPFIA1, PPFIBP1, PPIL1, PPM1H, PPP1CB, PPP1R10, PPP1R12A, PPP1R12B, PPP1R14C, PPP1R16B, PPP1R2, PPP1R8, PPP1R9A, PPP2R2A, PPP2R2C, PPP3R1, PPP4R1, PPP6C, PPTC7, PRCP, PRDM10, PRDM15, PRDM2, PRDM6, PRELP, PRICKLE2, PRKAA2, PRKACA, PRKACG, PRKCA, PRKCI, PRKG1, PRKG2, PRKX, PRLR, PROM2, PROSER1, PRP4K, PRPF38B, PRPF40A, PRR23C, PRR3, PRR5L, PRRC1, PRRG1, PRRX1, PRSS12, PRTG, PRX, PSD2, PSEN1, PSKH1, PSMF1, PSPC1, PSTPIP2, PTAR1, PTCHD1, PTEN, PTGDR2, PTGER2, PTGES2, PTGR3, PTPN11, PTPN2, PTPN23, PTPRB, PTPRC, PTPRJ, PTPRT, PURB, PXMP4, PXN, QPRT, QRFPR, QSOX2, RAB11FIP4, RAB14, RAB1A, RAB21, RAB27B, RAB29, RAB2A, RAB3B, RAB3IP, RAB8B, RAB9B, RABGEF1, RAD17, RAD52, RAG1, RAI14, RALA, RAN, RAP1GAP, RAP1GAP2, RAPGEF3, RARA, RASGRP1, RB1CC1, RBFOX1, RBFOX2, RBM12, RBM33, RBM41, RBM46, RBM5, RBM7, RBM8A, RBMS3, RBPMS, RBPMS2, RC3H1, RCC2, RCOR3, RD3, RECQL5, RELL1, REPS2, RETSAT, REV3L, RFC3, RFK, RFWD3, RFX4, RFXAP, RGR, RGS16, RGS20, RGS7BP, RHNO1, RHOBTB3, RIC3, RIC8B, RICTOR, RIGI, RIMBP2, RIMS3, RIMS4, RIT1, RLIM, RMND5B, RNASEH1, RNF111, RNF121, RNF135, RNF145, RNF150, RNF157, RNF185, RNF2, RNF220, RNF32, RNF38, RNF39, RNF4, RNF44, RNGTT, RNPS1, RPAIN, RPL27A, RPL28, RPRD1B, RPS24, RPS6KA1, RPS6KA2, RPS6KB1, RPUSD4, RRAGD, RRBP1, RRM2B, RRP15, RSBN1, RSL1D1, RTL5, RTL6, RTL9, RTP1, RUBCN, RUNX1T1, RUNX2, RXFP2, RXYLT1, RYBP, SAA2, SAE1, SALL1, SAMD12, SAPCD2, SAR1A, SARAF, SASH1, SASS6, SBNO2, SCAMP1, SCARB1, SCLT1, SCLY, SCMH1, SCN1A, SCN2A, SCN3A, SCRN1, SCRN3, SCUBE2, SDHAF2, SEC14L5, SEC22C, SEC61A2, SEC62, SEL1L, SELENOS, SEMA4C, SEMA4F, SENP1, SENP5, SENP6, SEPHS2, SEPSECS, SEPTIN8, SERINC1, SESN3, SETD6, SETD7, SF3A1, SFMBT1, SFMBT2, SFTPA1, SFTPC, SFXN3, SGCD, SGIP1, SGTB, SH3BGRL, SH3BP4, SH3PXD2A, SH3TC2, SHC4, SHISA6, SHOC2, SHPK, SHPRH, SHROOM2, SHROOM3, SHROOM4, SIGLEC14, SIM2, SIPA1L3, SIX2, SLA, SLC11A2, SLC12A2, SLC17A7, SLC18A1, SLC1A1, SLC22A3, SLC24A1, SLC24A4, SLC25A11, SLC25A12, SLC25A24, SLC25A26, SLC25A34, SLC25A36, SLC25A40, SLC25A43, SLC25A45, SLC25A5, SLC26A2, SLC26A9, SLC27A5, SLC28A2, SLC28A3, SLC2A13, SLC2A4, SLC30A4, SLC30A8, SLC33A1, SLC35E2B, SLC35G1, SLC36A1, SLC36A4, SLC37A2, SLC38A12, SLC39A10, SLC39A11, SLC39A14, SLC3A1, SLC44A1, SLC4A11, SLC4A7, SLC5A12, SLC67A2, SLC6A2, SLC6A20, SLC6A4, SLC7A11, SLC7A6, SLC8A1, SLC9A5, SLF2, SLFN11, SLFN13, SLITRK2, SLITRK4, SMAD2, SMAD5, SMAD7, SMAD9, SMC4, SMG1, SMG5, SMG6, SMPD4, SMU1, SNCAIP, SNTB1, SNX10, SNX13, SNX18, SNX27, SNX29, SNX30, SNX31, SOBP, SOD2, SORBS1, SORCS3, SORT1, SOX11, SOX4, SOX6, SP1, SP4, SP7, SPARC, SPECC1L, SPEN, SPG21, SPHKAP, SPIN3, SPIRE1, SPRING1, SPRTN, SPRYD3, SPTBN1, SRF, SRGAP1, SRGAP2, SRL, SRPK2, SRPRB, SRSF7, SRSF8, SS18, SSR1, ST13, ST6GAL2, ST6GALNAC6, ST8SIA2, ST8SIA3, STAMBP, STAT1, STC2, STEAP2, STEAP4, STK24, STK40, STON1, STRBP, STX18, STX6, STX7, SUDS3, SUFU, SULF1, SUMO1, SUSD5, SV2B, SWAP70, SYK, SYNDIG1L, SYNE2, SYNJ1, SYNPO2, SYNPR, SYPL2, SYT1, SYT15, SYT6, SYT9, SZT2, TAB1, TACC1, TAL1, TAOK1, TAOK3, TBC1D12, TBC1D14, TBC1D16, TBC1D20, TBC1D22B, TBC1D24, TBC1D2B, TBC1D5, TBC1D9B, TBL1XR1, TBX15, TCEANC2, TCF7L1, TCL1A, TDG, TEAD1, TEC, TENT5C, TFAP2A, TFAP2D, TFDP1, TFDP2, THAP1, THPO, THUMPD1, THYN1, TIA1, TIAL1, TIGD5, TIMM10B, TIMM44, TIMM8B, TIRAP, TJP2, TK2, TLCD5, TLDC2, TLE3, TLN2, TM9SF1, TMBIM6, TMC8, TMCC1, TMED1, TMED2, TMED3, TMEM106B, TMEM132C, TMEM150C, TMEM164, TMEM169, TMEM170B, TMEM184B, TMEM201, TMEM212, TMEM214, TMEM255A, TMEM259, TMEM263, TMEM38B, TMEM71, TMEM80, TMEM88, TMEM95, TMTC1, TMTC3, TMUB2, TNF, TNFRSF11A, TNFRSF14, TNFSF15, TNKS, TNNI1, TNPO1, TNRC6A, TNRC6B, TOR2A, TP73, TPD52, TPD52L3, TRAF1, TRAF4, TRAM1, TRANK1, TRAPPC10, TRDMT1, TREML4, TRERF1, TRIL, TRIM13, TRIM25, TRIM26, TRIM32, TRIM35, TRIM37, TRIM41, TRIM58, TRIM66, TRIM67, TRIM71, TRIQK, TRPV3, TRRAP, TSC1, TSHZ2, TSLIG2, TSN, TSPAN18, TSPAN6, TSPAN9, TSTD2, TTC17, TTC19, TTC21A, TTC21B, TTC22, TTC38, TTC7B, TTN, TTYH3, TUB, TULP1, TULP4, TUT7, TVP23B, TVP23C, TWSG1, TXLNA, TXNDC11, TXNDC5, TYW3, UBE2E1, UBE2J1, UBE2K, UBLCP1, UBN2, UBQLN4, UBR5, UBTF, UGDH, UGGT1, ULK2, UMPS, UNC5C, UNKL, UPF2, UQCC6, URB2, USB1, USH2A, USP12, USP18, USP28, USP9X, UST, UTP25, UVRAG, VANGL1, VANGL2, VASH1, VAV3, VCPIP1, VDAC1, VDAC2, VDR, VEPH1, VEZF1, VEZT, VHL, VIPR1, VIPR2, VMA21, VPS11, VPS13A, VPS13B, VPS13D, VPS18, VPS36, VPS37A, VPS37B, VPS54, VSIR, VWA5B1, WDHD1, WDR38, WDR44, WDR45B, WDR48, WDR6, WFIKKN2, WIPF2, WIPI2, WIZ, WNK1, WNK2, WNT2B, WNT8A, WSB2, WWC2, WWC3, WWTR1, XAF1, XIRP2, XPOT, XRN1, YAP1, YEATS2, YIPF5, YIPF6, YME1L1, YOD1, YPEL2, YTHDC1, YY1AP1, ZBTB1, ZBTB20, ZBTB21, ZBTB34, ZBTB40, ZBTB41, ZBTB44, ZBTB46, ZBTB5, ZC3H12A, ZC3H12C, ZC3HAV1, ZCCHC14, ZCCHC8, ZDHHC20, ZDHHC5, ZDHHC9, ZFHX2, ZFHX4, ZFP1, ZFP37, ZFP62, ZFP69B, ZFP90, ZFX, ZFYVE1, ZFYVE16, ZKSCAN1, ZKSCAN2, ZKSCAN8, ZMYND11, ZNF100, ZNF106, ZNF217, ZNF229, ZNF234, ZNF248, ZNF264, ZNF280D, ZNF322, ZNF365, ZNF366, ZNF398, ZNF441, ZNF451, ZNF497, ZNF501, ZNF510, ZNF518B, ZNF541, ZNF555, ZNF557, ZNF568, ZNF583, ZNF587, ZNF592, ZNF594, ZNF605, ZNF609, ZNF611, ZNF621, ZNF629, ZNF641, ZNF648, ZNF670, ZNF695, ZNF706, ZNF736, ZNF772, ZNF774, ZNF780B, ZNF783, ZNF80, ZNF805, ZNF81, ZNF850, ZNHIT6, ZPBP, ZSCAN1, ZSCAN20, ZSCAN22, ZSCAN23, ZSCAN25, ZXDC, ZYG11B, ZZZ3

Column: EMBR-23-e52234-s001.xlsx-Predicted_TargetsxGSEO_Analysis-Unnamed_4; EMBR-23-e52234-s001.xlsx-GSEA_Analysis-Unnamed_1
Caption: candidates based on the miR‐181a‐5 and ‐2‐3p mature sequences, common to both strands (Dataset **EV1**)  Dataset EV1  Click here for additional data file
Genes (474): AAK1, ABCA5, ABI2, ABL2, ABLIM1, ACSL3, ACSL6, ACTR2, ACVR2B, ACYP1, ADAMTS6, AFF1, AGFG2, AGPAT1, AHR, AKIRIN1, AKIRIN2, ALG13, AMOT, AMOTL1, ANKH, ANKRD13C, ANKRD44, ANTXR2, ANXA6, APOLD1, ARFGEF2, ARHGAP12, ARHGAP26, ARHGAP32, ARHGEF7, ARID2, ARIH1, ARIH2, ARK2N, ARL2BP, ARL5A, ARSB, ATP11B, ATP2A2, ATP2B1, ATP8A1, ATP8B2, ATXN7L3B, B4GALT1, BACH2, BAIAP2, BBX, BCL2L11, BCR, BMPR2, BRWD1, BTF3L4, BTN3A2, BTRC, C2CD2, C2orf69, C6orf89, C9orf72, CA5B, CACUL1, CAMKK1, CAMSAP1, CAMTA1, CARD8, CASK, CBL, CBX5, CBX7, CCNF, CCNT2, CD302, CD69, CDK17, CEBPG, CELF1, CEP350, CHD2, CHST11, CLOCK, CLTC, CMPK2, CNNM2, CNOT6, COG5, COPS2, CPD, CPEB4, CPT1A, CREB3L2, CRIM1, CRTAP, CSNK1G1, CSNK1G3, CTDSP2, CTIF, CTSC, CUL4B, CYB561D1, DCP1A, DCUN1D4, DDX21, DDX31, DGKH, DISC1, DNAJA4, DNAJB1, DNAJC21, DNAJC3, DNAJC5, DOCK9, DOT1L, DRAM1, DUSP5, DYNC1LI2, DYNLL2, DYRK2, EAF1, EIF4G3, ELF4, ENPP1, ENTPD1, ERAP1, ERCC6L2, ERMAP, ESR1, ETS1, FAM120C, FAM13A, FAM13B, FBXL3, FBXO21, FBXO22, FBXW7, FEM1C, FGD6, FOXJ3, FOXK1, G3BP1, GALNT1, GAPVD1, GAS7, GDAP1, GID4, GK5, GLRX, GNAQ, GNL3L, GOLGA7B, GPD1L, GPR107, GPSM1, GSE1, GSK3B, GSTCD, GTPBP3, HAUS3, HAUS6, HBS1L, HEG1, HEMK1, HERC3, HHAT, HIF1AN, HIPK2, HMGB3, HOOK3, HPS4, HS1BP3, HS2ST1, HSDL1, IDH3A, IDS, ILF3, INO80D, IPO5, IRF4, ITGA6, ITPRIPL2, JADE1, JMY, KALRN, KAT7, KBTBD11, KCNC4, KDELR2, KDM4C, KDM5A, KIAA0930, KIDINS220, KIF1B, KLF12, KLHL15, KLHL24, KLHL3, KPNA6, KRAS, LARP4, LCLAT1, LCOR, LEPR, LEPROT, LMTK2, LPGAT1, LPP, LRP12, LRRC27, LRRC8C, LRRFIP1, LTN1, LUZP1, LZTR1, MAP3K2, MBD2, MBNL1, MBNL3, MBOAT2, MBP, MCC, MCCC2, MCTP2, MDGA1, MDM2, MDM4, MECP2, MED13, MEST, METAP2, MEX3C, MGA, MGAT4A, MIER3, MLXIP, MME, MON2, MSL2, MTMR12, MTR, MTURN, MTUS1, NAA25, NAMPT, NAP1L4, NBN, NEDD4L, NFAT5, NHLRC2, NIPA1, NIPBL, NMT2, NOAZFP, NOD2, NOL9, NOTCH2, NPEPPS, NR1D2, NR2C2, NR3C1, NRAS, NSL1, NUFIP2, OSBPL11, OTUD3, OTULIN, PACS2, PAFAH2, PAG1, PAPOLG, PCGF3, PCSK6, PDE4DIP, PDE5A, PEAK1, PFKFB2, PHACTR2, PHACTR4, PHC3, PHIP, PIK3C2A, PKNOX1, PLAG1, PLEKHA8, PLXNC1, PMPCA, PODXL, POFUT1, PPARA, PPFIA1, PPP1CB, PPP1R12B, PPP1R2, PPP3R1, PPP6C, PPTC7, PRCP, PRKCA, PROSER1, PRP4K, PRPF40A, PRRC1, PSKH1, PSMF1, PSPC1, PTAR1, PTEN, PTGR3, PTPRB, PURB, QSOX2, RAB27B, RAB3IP, RAB8B, RABGEF1, RAI14, RALA, RAN, RAP1GAP2, RBM12, RBMS3, RCOR3, RFC3, RGS16, RHOBTB3, RIC3, RICTOR, RLIM, RNF145, RNF2, RNF38, RNF4, RPL28, RPRD1B, RPS6KB1, RPUSD4, RRP15, RSBN1, SEC22C, SEC61A2, SEL1L, SEMA4C, SEMA4F, SENP1, SESN3, SFMBT1, SHOC2, SLA, SLC24A1, SLC25A12, SLC25A24, SLC25A36, SLC25A40, SLC36A1, SLC39A10, SLC39A14, SLC4A7, SLC7A6, SLFN11, SLFN13, SMAD2, SMAD5, SMAD7, SMG6, SNX10, SNX13, SNX30, SOBP, SOD2, SORT1, SP1, SPECC1L, SPG21, SPIRE1, SPTBN1, SRF, SRPK2, SRPRB, SRSF7, SSR1, STAT1, STK24, STRBP, STX7, SUDS3, SWAP70, SYNE2, SYNJ1, SZT2, TAOK1, TBC1D14, TBC1D24, TBC1D5, TBL1XR1, THAP1, TIA1, TIAL1, TK2, TLE3, TMCC1, TMED2, TMEM106B, TMTC3, TNF, TNPO1, TNRC6A, TNRC6B, TPD52, TRAF1, TRANK1, TRDMT1, TRERF1, TRIM13, TRIM25, TRIM35, TRPV3, TRRAP, TSC1, TTC17, TTC7B, TULP4, TVP23C, TXLNA, UBE2J1, UBE2K, UBN2, UBTF, ULK2, UNKL, USP9X, VANGL1, VCPIP1, VHL, VIPR2, VMA21, VPS13A, VPS13B, VPS36, VPS37A, WDR45B, WNK1, WSB2, WWC3, XAF1, XRN1, YIPF6, YOD1, YTHDC1, ZBTB34, ZBTB41, ZBTB44, ZC3HAV1, ZCCHC14, ZDHHC9, ZFP62, ZFP90, ZFX, ZFYVE16, ZKSCAN8, ZMYND11, ZNF217, ZNF264, ZNF280D, ZNF441, ZNF555, ZNF568, ZNF592, ZNF594, ZNF772, ZNF780B, ZNF805, ZNF81, ZNF850, ZXDC, ZYG11B, ZZZ3

Column: EMBR-23-e52234-s001.xlsx-GSEA_Analysis-Unnamed_2
Caption: candidates based on the miR‐181a‐5 and ‐2‐3p mature sequences, common to both strands (Dataset **EV1**)  Dataset EV1  Click here for additional data file
Genes (216): ADAM17, AHR, APH1A, ATF2, CD247, CD3D, CD3E, CD3G, CD4, CEBPA, CHUK, CIRSR, CREB1, CREBBP, CTBP1, CTBP2, DAXX, DLL1, DLL3, DLL4, DTX1, DTX2, DTX3, DTX3L, DTX4, DVL1, DVL2, DVL3, ELK1, EP300, FOS, FOXP3, GATA3, GRB2, HDAC1, HDAC2, HES1, HES5, HIF1A, HLA-DMA, HLA-DMB, HLA-DOA, HLA-DOB, HLA-DPA1, HLA-DPB1, HLA-DQA1, HLA-DQA2, HLA-DQB1, HLA-DRA, HLA-DRB1, HLA-DRB3, HLA-DRB4, HLA-DRB5, HRAS, HSP90AA1, HSP90AB1, IFNG, IFNGR1, IFNGR2, IKBKB, IKBKG, IL12RB1, IL17A, IL17D, IL17F, IL1B, IL1R1, IL1RAP, IL2, IL21, IL21R, IL22, IL23A, IL23R, IL27RA, IL2RA, IL2RB, IL2RG, IL4, IL4R, IL6, IL6R, IL6ST, IRF4, JAG1, JAG2, JAK1, JAK2, JAK3, JUN, KAT2A, KAT2B, LAT, LCK, LFNG, MAML1, MAML2, MAML3, MAP2K1, MAP2K2, MAP2K3, MAP2K4, MAP2K5, MAP2K6, MAP2K7, MAP3K1, MAP3K10, MAP3K11, MAP3K12, MAP3K13, MAP3K14, MAP3K2, MAP3K3, MAP3K4, MAP3K5, MAP3K6, MAP3K7, MAP3K8, MAP3K9, MAP4K1, MAP4K2, MAP4K3, MAP4K4, MAP4K5, MAPK1, MAPK10, MAPK11, MAPK12, MAPK13, MAPK14, MAPK3, MAPK4, MAPK6, MAPK7, MAPK8, MAPK9, MAPKAPK2, MAPKAPK3, MAPKAPK5, MAX, MFNG, MKNK1, MKNK2, MTOR, MYC, NCOR2, NCSTN, NFATC1, NFATC2, NFATC3, NFKB1, NFKBIA, NFKBIB, NFKBIE, NOTCH1, NOTCH2, NOTCH3, NOTCH4, NUMB, NUMBL, PAK1, PAK2, PLCG1, PPP3CA, PPP3CB, PPP3CC, PPP3R1, PPP3R2, PRKCQ, PSEN1, PSEN2, PSENEN, PTCRA, RAC1, RAF1, RAPGEF2, RARA, RBPJ, RBPJL, RELA, RFNG, RIPK1, RORA, RORC, RPS6KA1, RPS6KA2, RPS6KA3, RPS6KA4, RPS6KA5, RPS6KB1, RPS6KB2, RUNX1, RXRA, RXRB, RXRG, SHC1, SMAD2, SMAD3, SMAD4, SNW1, SP1, STAT1, STAT3, STAT5A, STAT5B, STAT6, TBX21, TGFB1, TGFB2, TGFB3, TGFBR1, TGFBR2, TRADD, TRAF2, TYK2, ZAP70

Column: EMBR-23-e52234-s001.xlsx-GSEA_Analysis-Unnamed_3
Caption: candidates based on the miR‐181a‐5 and ‐2‐3p mature sequences, common to both strands (Dataset **EV1**)  Dataset EV1  Click here for additional data file
Genes (930): A1CF, ABI1, ABL1, ABL2, ACKR3, ACSL3, ACSL6, ACVR1, ACVR2A, AFDN, AFF1, AFF3, AFF4, AKAP9, AKT1, AKT2, AKT3, ALDH2, ALK, AMER1, ANK1, APC, APC2, APOBEC3B, APPL1, AR, ARAF, ARHGAP26, ARHGAP5, ARHGEF10, ARHGEF10L, ARHGEF12, ARID1A, ARID1B, ARID2, ARNT, ARNT2, ASPSCR1, ASXL1, ASXL2, ATF1, ATIC, ATM, ATP1A1, ATP2B3, ATR, ATRX, AXIN1, AXIN2, B2M, BAD, BAP1, BARD1, BAX, BAZ1A, BCL10, BCL11A, BCL11B, BCL2, BCL2L1, BCL2L12, BCL3, BCL6, BCL7A, BCL9, BCL9L, BCLAF1, BCOR, BCORL1, BCR, BID, BIRC2, BIRC3, BIRC5, BIRC6, BLM, BMP2, BMP4, BMP5, BMPR1A, BRAF, BRCA1, BRCA2, BRD3, BRD4, BRIP1, BTG1, BTK, BUB1B, CACNA1D, CALR, CAMTA1, CANT1, CARD11, CARS1, CASP3, CASP8, CASP9, CBFA2T3, CBFB, CBL, CBLB, CBLC, CCDC6, CCNA1, CCNB1IP1, CCNC, CCND1, CCND2, CCND3, CCNE1, CCNE2, CCR4, CCR7, CD209, CD274, CD28, CD74, CD79A, CD79B, CDC42, CDC73, CDH1, CDH10, CDH11, CDH17, CDK12, CDK2, CDK4, CDK6, CDKN1A, CDKN1B, CDKN2A, CDKN2B, CDKN2C, CDX2, CEBPA, CEP43, CEP89, CHCHD7, CHD2, CHD4, CHEK2, CHIC2, CHST11, CHUK, CIC, CIITA, CKS1B, CLIP1, CLP1, CLTC, CLTCL1, CNBD1, CNBP, CNOT3, CNTNAP2, CNTRL, COL1A1, COL2A1, COL3A1, COL4A1, COL4A2, COL4A4, COL4A6, COX6C, CPEB3, CREB1, CREB3L1, CREB3L2, CREBBP, CRK, CRKL, CRLF2, CRNKL1, CRTC1, CRTC3, CSF1R, CSF2RA, CSF3R, CSMD3, CTBP1, CTBP2, CTCF, CTNNA1, CTNNA2, CTNNA3, CTNNB1, CTNND1, CTNND2, CUL2, CUL3, CUX1, CXCL8, CXCR4, CYCS, CYLD, CYP2C8, CYSLTR2, DAPK1, DAPK2, DAPK3, DAXX, DCAF12L2, DCC, DCTN1, DDB2, DDIT3, DDR2, DDX10, DDX3X, DDX5, DDX6, DEK, DGCR8, DICER1, DNAJB1, DNM2, DNMT3A, DROSHA, DVL1, DVL2, DVL3, E2F1, E2F2, E2F3, EBF1, ECT2L, EED, EGF, EGFR, EGLN1, EGLN2, EGLN3, EIF1AX, EIF3E, EIF4A2, ELF3, ELF4, ELK4, ELL, ELN, ELOB, ELOC, EML4, EP300, EPAS1, EPHA3, EPHA7, EPS15, ERBB2, ERBB3, ERBB4, ERC1, ERCC2, ERCC3, ERCC4, ERCC5, ERG, ESR1, ETNK1, ETS1, ETV1, ETV4, ETV5, ETV6, EWSR1, EXT1, EXT2, EZH2, EZR, FADD, FAM131B, FAM135B, FAM47C, FANCA, FANCC, FANCD2, FANCE, FANCF, FANCG, FAS, FASLG, FAT1, FAT3, FAT4, FBLN2, FBXO11, FBXW7, FCGR2B, FCRL4, FEN1, FES, FEV, FGF1, FGF10, FGF11, FGF12, FGF13, FGF14, FGF16, FGF17, FGF18, FGF19, FGF2, FGF20, FGF21, FGF22, FGF23, FGF3, FGF4, FGF5, FGF6, FGF7, FGF8, FGF9, FGFR1, FGFR2, FGFR3, FGFR4, FH, FHIT, FIP1L1, FKBP9, FLCN, FLI1, FLNA, FLT3, FLT3LG, FLT4, FN1, FNBP1, FOS, FOXA1, FOXL2, FOXO1, FOXO3, FOXO4, FOXP1, FOXR1, FSTL3, FUBP1, FUS, FZD1, FZD10, FZD2, FZD3, FZD4, FZD5, FZD6, FZD7, FZD8, FZD9, GAS7, GATA1, GATA2, GATA3, GLI1, GLI2, GLI3, GMPS, GNA11, GNAQ, GNAS, GOLGA5, GOPC, GPC3, GPC5, GPHN, GRB2, GRIN2A, GRM3, GSK3B, GSTP1, H3-3A, H3-3B, H3C2, H4C9, HDAC1, HDAC2, HERPUD1, HEY1, HGF, HHIP, HIF1A, HIP1, HLA-A, HLF, HMGA1, HMGA2, HNF1A, HNRNPA2B1, HOOK3, HOXA11, HOXA13, HOXA9, HOXC11, HOXC13, HOXD11, HOXD13, HRAS, HSP90AA1, HSP90AB1, HSP90B1, ID3, IDH1, IDH2, IGF1, IGF1R, IGF2BP2, IGH, IGK, IGL, IKBKB, IKBKG, IKZF1, IL2, IL21R, IL6, IL6ST, IL7R, IRF4, IRS4, ISX, ITGA2, ITGA2B, ITGA3, ITGA6, ITGAV, ITGB1, ITK, JAK1, JAK2, JAK3, JAZF1, JUN, JUP, KAT6A, KAT6B, KAT7, KCNJ5, KDM5A, KDM5C, KDM6A, KDR, KDSR, KEAP1, KIAA1549, KIF5B, KIT, KITLG, KLF4, KLF6, KLK2, KLK3, KMT2A, KMT2C, KMT2D, KNL1, KNSTRN, KRAS, KTN1, LAMA1, LAMA2, LAMA3, LAMA4, LAMA5, LAMB1, LAMB2, LAMB3, LAMB4, LAMC1, LAMC2, LAMC3, LARP4B, LASP1, LATS1, LATS2, LCK, LCP1, LEF1, LEPROTL1, LHFPL6, LIFR, LMNA, LMO1, LMO2, LPP, LRIG3, LRP1B, LSM14A, LYL1, LZTR1, MACC1, MAF, MAFB, MALT1, MAML2, MAP2K1, MAP2K2, MAP2K4, MAP3K1, MAP3K13, MAP3K2, MAPK1, MAPK10, MAPK3, MAPK8, MAPK9, MAX, MB21D2, MDM2, MDM4, MECOM, MED12, MEN1, MET, MGMT, MITF, MLF1, MLH1, MLLT1, MLLT10, MLLT11, MLLT3, MLLT6, MMP1, MMP2, MMP9, MN1, MNX1, MPL, MRTFA, MSH2, MSH3, MSH6, MSI2, MSN, MTCP1, MTOR, MUC1, MUC16, MUC4, MUTYH, MYB, MYC, MYCL, MYCN, MYD88, MYH11, MYH9, MYO5A, MYOD1, N4BP2, NAB2, NACA, NBEA, NBN, NCKIPSD, NCOA1, NCOA2, NCOA4, NCOR1, NCOR2, NDRG1, NF1, NF2, NFATC2, NFE2L2, NFIB, NFKB1, NFKB2, NFKBIA, NFKBIE, NIN, NKX2-1, NKX3-1, NONO, NOS2, NOTCH1, NOTCH2, NPM1, NR4A3, NRAS, NRG1, NSD1, NSD2, NSD3, NT5C2, NTHL1, NTRK1, NTRK3, NUMA1, NUP214, NUP98, NUTM1, NUTM2B, NUTM2D, OLIG2, OMD, P2RY8, PABPC1, PAFAH1B2, PALB2, PATZ1, PAX3, PAX5, PAX7, PAX8, PBRM1, PBX1, PCBP1, PCM1, PDCD1LG2, PDE4DIP, PDGFA, PDGFB, PDGFRA, PDGFRB, PER1, PGF, PHF6, PHOX2B, PIAS1, PIAS2, PIAS3, PIAS4, PICALM, PIERCE2, PIK3CA, PIK3CB, PIK3CD, PIK3CG, PIK3R1, PIK3R2, PIK3R3, PIK3R5, PIM1, PLAG1, PLCG1, PLCG2, PLD1, PML, PMS1, PMS2, POLD1, POLE, POLG, POLQ, POT1, POU2AF1, POU5F1, PPARD, PPARG, PPFIBP1, PPM1D, PPP2R1A, PPP6C, PRCC, PRDM1, PRDM16, PRDM2, PREX2, PRF1, PRKACA, PRKAR1A, PRKCA, PRKCB, PRKCG, PRPF40B, PRRX1, PSIP1, PTCH1, PTCH2, PTEN, PTGS2, PTK2, PTK6, PTPN11, PTPN13, PTPN6, PTPRB, PTPRC, PTPRD, PTPRK, PTPRT, PWWP2A, QKI, RABEP1, RAC1, RAC2, RAC3, RAD17, RAD21, RAD51, RAD51B, RAF1, RALA, RALB, RALBP1, RALGDS, RANBP2, RAP1GDS1, RARA, RARB, RASSF1, RASSF5, RB1, RBM10, RBM15, RBX1, RECQL4, REL, RELA, RET, RFWD3, RGPD3, RGS7, RHOA, RHOH, RMI2, RNF213, RNF43, ROBO2, ROS1, RPL10, RPL22, RPL5, RPN1, RSPO2, RSPO3, RUNX1, RUNX1T1, RXRA, RXRB, RXRG, S100A7, SALL4, SBDS, SDC4, SDHA, SDHAF2, SDHB, SDHC, SDHD, SEPTIN5, SEPTIN6, SEPTIN9, SET, SETBP1, SETD1B, SETD2, SETDB1, SF3B1, SFPQ, SFRP4, SGK1, SH2B3, SH3GL1, SHH, SHTN1, SIRPA, SIX1, SIX2, SKI, SKP2, SLC2A1, SLC34A2, SLC45A3, SMAD2, SMAD3, SMAD4, SMARCA4, SMARCB1, SMARCD1, SMARCE1, SMC1A, SMO, SND1, SNX29, SOCS1, SOS1, SOS2, SOX2, SOX21, SPECC1, SPEN, SPI1, SPOP, SRC, SRGAP3, SRSF2, SRSF3, SS18, SS18L1, SSX1, SSX2, SSX4, STAG1, STAG2, STAT1, STAT3, STAT5A, STAT5B, STAT6, STIL, STK11, STK36, STK4, STRN, SUFU, SUZ12, SYK, TAF15, TAL1, TAL2, TBL1XR1, TBX3, TCEA1, TCF12, TCF3, TCF7, TCF7L1, TCF7L2, TCL1A, TEC, TENT5C, TERT, TET1, TET2, TFE3, TFEB, TFG, TFPT, TFRC, TGFA, TGFB1, TGFB2, TGFB3, TGFBR1, TGFBR2, THRAP3, TLX1, TLX3, TMEM127, TMPRSS2, TNC, TNFAIP3, TNFRSF14, TNFRSF17, TOP1, TP53, TP63, TPM3, TPM4, TPR, TRA, TRAF1, TRAF2, TRAF3, TRAF4, TRAF5, TRAF6, TRAF7, TRB, TRD, TRIM24, TRIM27, TRIM33, TRIP11, TRRAP, TSC1, TSC2, TSHR, U2AF1, UBR5, USP44, USP6, USP8, VAV1, VEGFA, VEGFB, VEGFC, VEGFD, VHL, VTI1A, WAS, WDCP, WIF1, WNK2, WNT1, WNT10A, WNT10B, WNT11, WNT16, WNT2, WNT2B, WNT3, WNT3A, WNT4, WNT5A, WNT5B, WNT6, WNT7A, WNT7B, WNT8A, WNT8B, WNT9A, WNT9B, WRN, WT1, WWTR1, XIAP, XPA, XPC, XPO1, YWHAE, ZBTB16, ZCCHC8, ZEB1, ZFHX3, ZMYM2, ZMYM3, ZNF331, ZNF384, ZNF429, ZNF479, ZNF521, ZNRF3, ZRSR2

Column: EMBR-23-e52234-s001.xlsx-GSEA_Analysis-Unnamed_4
Caption: candidates based on the miR‐181a‐5 and ‐2‐3p mature sequences, common to both strands (Dataset **EV1**)  Dataset EV1  Click here for additional data file
Genes (5): IRF4, MAP3K2, NOTCH2, SMAD2, STAT1
